Paper: PMC5713271
Source: Rummagene, which extracts columns of genes from supplementary tables. Genes are given as human symbols even where the study used another organism, and not in the table's order.

Column: ijms-18-02301.nxml--Primary_Source
Caption: brain tissue from the Grade II glioma patients (n = 3) (Figure 1 and **Table 1**)  Expression levels of HS biosynthesis-involved genes in gliomaEXT1EXT2NDST1NDST2GLCE2OST1/HS2ST13OST1/HS3ST13OST2/HS3ST26OST1/HS6ST16OST2/HS6ST2SULF1SULF2HPSE
Genes (13): HS6ST1, GLCE, HS2ST1, SULF2, EXT2, HS3ST2, HPSE, EXT1, NDST2, HS6ST2, HS3ST1, NDST1, SULF1

Column: ijms-18-02301.nxml--Gene_Name
Genes (8): HPSE, SULF2, NDST1, SULF1, EXT1, NDST2, EXT2, GLCE
